Gene lists read by software from the paper's tables and supplementary files (Rummagene). Names were converted to human gene symbols, whatever the organism studied; row order is not kept.

Genes (93): ABCA1 ABCA3 ABCA7 ADAMTS13 ALK APOE APOM AQP6 ATF4 ATP7B BMP4 C1QTNF12 CCNB1 CD74 CDH26 CPLANE2 CUBN CYP3A7 CYP4F11 CYP4F2 CYTIP DLAT EPHA5 EPHX2 FAABTP FIBIN GAL3ST2 GALNS GNA14 GOT1 HFE HID1 HLA-DPA1 HLA-DRA HS3ST1 HSH2D IL1R1 JAK3 JAM2 JCHAIN KIF26B LDB2 LDLR LGR5 LIG1 LIPG LPAR3 LRP1 LRP5 LYNX1 MMP1 MOAP1 MR1 MUC1 NPY1R NR1D1 NR1H4 NUDT4B OLR1 PARP14 PDHB PEX2 PHLDA2 PLA2G4E PLA2R1 PLPPR3 PNPLA7 PTGER3 RAB17 RYR2 S1PR3 S1PR5 SCGN SERPINA12 SFRP1 SIK1 SLC25A11 SLC26A1 SLC5A3 SLC6A12 SORBS1 SORL1 SRGAP3 SSTR2 STAB2 SULF1 TFEC TIGAR VCPIP1 WDR31 WHRN ZNF423 ZSCAN4
Column: 42003_2025_8458_MOESM4_ESM.xlsx-Figure5-Figure_5A

Paper: PMC12241405
